Paper: PMC11307501
Gene lists read by software from the paper's tables and supplementary files (Rummagene). Names were converted to human gene symbols, whatever the organism studied; row order is not kept.

Column: mmc1.pdf-0-Marker
Genes (24): ANXA2, CACNA1C, CDHR2, FAM78A, FBXL16, FNBP1, GP1BB, HCN2, HPCAL1, IER2, MOB3A, PDZD2, PNMA8B, PTPRN2, RASSF3, RTN2, RUNDC3A, RXRA, S1PR4, SLC38A2, SPTBN4, SRRM3, TMC6, TSPO

Column: mmc2.pdf-0-Marker
Genes (24): ANXA2, CACNA1C, CDHR2, FAM78A, FBXL16, FNBP1, HCN2, HPCAL1, IER2, MOB3A, PDZD2, PNMA8B, PTPRN2, RASSF3, RTN2, RUNDC3A, RXRA, S1PR4, SLC38A2, SPTBN4, SRRM3, STX10, TMC6, TSPO
